Paper: PMC11184311
Source: Rummagene, which extracts columns of genes from supplementary tables. Genes are given as human symbols even where the study used another organism, and not in the table's order.

Column: mmc1.pdf-1-K18; mmc2.pdf-11-K18
Genes (17): SOS2, KRT20, NRAS, SPRED2, KRT24, KRT26, KRT25, RIT1, MRAS, BRAF, KRT23, KRT27, KRT19, RAF1, RRAS2, LZTR1, MAPK1
